Source: Rummagene, which extracts columns of genes from supplementary tables. Genes are given as human symbols even where the study used another organism, and not in the table's order.

Genes (9): AGPS, GAPDH, ESR1, CBS, FAR1, GPX4, POR, SQOR, ETHE1
Column: 41586_2025_9389_MOESM1_ESM.pdf-21-ACSL4

Genes (5): AIFM2, CTH, ESR1, CBS, FAR1
Column: 41586_2025_9389_MOESM1_ESM.pdf-25-Gene

Paper: PMC12460175
